Paper: PMC10230101
Gene lists read by software from the paper's tables and supplementary files (Rummagene). Names were converted to human gene symbols, whatever the organism studied; row order is not kept.

Column: fcell-11-1200330.pdf-1-GATA2
Genes (7): KLF17 KRT18 GATA4 TEAD3 GATA3 NANOG SOX2

Column: fcell-11-1200330.pdf-4-Unnamed_1
Genes (7): PARP1 GATA3 PERP KRT7 TFAP2C HLA-G ERVFRD-1

Column: fcell-11-1200330.nxml--Trophectoderm_TE
Caption: for 3 cell lineages (EPI, PE, and TE) in human embryos are listed in **Table 1**  Cell-specific markers for 3 cell lineages (EPI, PE, and TE) in human embryosGATA3TEAD3KRT18Epiblast (EPI)SOX2TDGH1KLF17Primitive endoderm (PE)GATA6SOX17PDGERA
Genes (7): SOX2 SOX17 GATA6 KRT18 GATA3 TEAD3 KLF17
